Paper: PMC8921118
Source: Rummagene, which extracts columns of genes from supplementary tables. Genes are given as human symbols even where the study used another organism, and not in the table's order.

Column: 345_2022_Article_3936.nxml--Gene_name
Caption: their complementary cisplatin-resistant subclones using high resolution mass spectrometry in combination with SILAC (Fig. **1**)  Overlapping proteins possibly associated with cisplatin resistanceCBSANXA1RBSNLDHAFDXREPPK1ANKRD62VIMVDAC1COL1A1CTHKDSRRINT1TAGLNCENPJSTK38L
Genes (16): CPAP, TAGLN, COL1A1, STK38L, CBS, ANXA1, KDSR, CTH, VDAC1, VIM, FDXR, ANKRD62, LDHA, RINT1, EPPK1, RBSN
